Source: Rummagene, which extracts columns of genes from supplementary tables. Genes are given as human symbols even where the study used another organism, and not in the table's order.

Genes (6): LZTFL1, MMP11, ROCK1, STAT3, TSPAN5, VEGFA
Column: ijms-25-13056.nxml-Table_1-Studied_in

Genes (5): COL1A1, FAM120A, FCSK, PAPPA, TMEM165
Column: ijms-25-13056.nxml-Table_5-Initial_Proteins_Identified_from_BC_Data

Paper: PMC11641287
